Paper: PMC8879506
Gene lists read by software from the paper's tables and supplementary files (Rummagene). Names were converted to human gene symbols, whatever the organism studied; row order is not kept.

Column: medicina-58-00272.nxml--Gene
Caption: births due to the presence of a founder variant of BCKDHA (c.1312T>A, p.Tyr438Asn) [51,52]. **Table 4**  Some novel, common and founder mutations in Saudi populationASLBTDCYP21A2p.W260XASS1GCDHHMGCLACADMMUTPCCAPAHACADVLCBSSLC26A3ETFDHAGLSTARARSBSMPD1CA2CTSCTBCEATP7BDCAF17
Genes (23): MMUT, DCAF17, ARSB, SLC26A3, ACADVL, ASL, PCCA, ATP7B, GCDH, CTSC, SMPD1, CYP21A2, STAR, CBS, ETFDH, TBCE, HMGCL, ACADM, CA2, ASS1, BTD, AGL, PAH
